Source: Rummagene, which extracts columns of genes from supplementary tables. Genes are given as human symbols even where the study used another organism, and not in the table's order.

Genes (10): IL6 IL25 IL17A IL31 IL21 IL4 IL22 IL10 IL17F IL33
Column: JO2022-3149293.nxml--Cytokines
Caption: and IFN-γ by 10% (p=0.021) and 4.75 times (p=0.038) in the tumor tissue, respectively (**Table 2**)  Cytokine concentrations in tumor tissue before and after treatment compared to healthy controlsBefore (n = 15)IL1bIL4IL6IL10IL17AIL17FIL21IL22IL23IL25IL31IL33IFN-γsCD40LTNF-α

Paper: PMC8885178
